Paper: PMC3987013
Source: Rummagene, which extracts columns of genes from supplementary tables. Genes are given as human symbols even where the study used another organism, and not in the table's order.

Column: ijerph-11-02922.pdf-0-Gene_Symbol
Genes (9): AP2A1, CHRND, FBXW5, FN3K, FOS, GALNT2, HPRT1, NMT2, POLR3E

Column: ijerph-11-02922.pdf-2-SYMBOL
Genes (9): AP2A1, CHRND, EGR1, FBXW5, FN3K, FOS, GALNT2, NMT2, POLR3E
